Gene lists read by software from the paper's tables and supplementary files (Rummagene). Names were converted to human gene symbols, whatever the organism studied; row order is not kept.

Genes (5): ENO2, GFAP, IL10, IL6, MMP9
Column: v1.xml-Table_1-Biomarker

Paper: PMC13551710
